Paper: PMC9571899
Source: Rummagene, which extracts columns of genes from supplementary tables. Genes are given as human symbols even where the study used another organism, and not in the table's order.

Column: plants-11-02589.nxml--Symbol
Caption: next series of experiments, the selected DEGs were validated by SYBR Green real-time PCR (**Table 4**)  Determination of the selected inflammatory genes confirmed the up/downregulated expression in herb-treated DENV-2 TL-30 infected T98G cells compared to untreated viral-infected cells6 m p.t.Fold ChangeBMP2IL17CIL27IL21CCL5CCR1CXCL13AIMP1CCL26CCL15
Genes (10): CCR1, IL21, IL17C, CXCL13, CCL26, AIMP1, BMP2, IL27, CCL5, CCL15
